Gene lists read by software from the paper's tables and supplementary files (Rummagene). Names were converted to human gene symbols, whatever the organism studied; row order is not kept.

Genes (452): ACAA2, ACAD9, ACADS, ACLY, ACO1, ACSL1, ACTB, ACTN1, ACTN4, ACTR2, ACTR3, ADD1, ADH5, ADK, AFM, AGL, AGT, AHCY, AHSG, AK1, AKR1C1, AKR1C3, ALAD, ALDH2, ALDH3A2, ALDH4A1, AMBP, ANK1, ANP32A, ANPEP, AP1B1, APCS, API5, APOA1, APOB, APOD, APOE, APOH, APRT, ARCN1, ARL6IP5, ARPC2, ARPC3, ASPH, ATL3, ATP5F1A, ATP6V1A, ATP6V1B2, BGN, BLVRB, C1QBP, C1QC, C3, C4B, C4BPA, C5, C6, C8A, C8B, C9, CA1, CA2, CAB39, CACYBP, CAD, CALB2, CAND1, CANX, CAPG, CAPZA2, CAT, CCT2, CCT3, CCT4, CCT5, CCT6A, CCT7, CCT8, CES1, CFB, CFD, CFH, CFI, CFL1, CKAP4, CLIC1, CNDP2, COL1A2, COL4A2, COL6A6, COPA, COPB1, COPB2, COPE, COPG1, CRABP2, CRYAB, CSE1L, CSRP1, CSTA, CTNNB1, CTNND1, CTSG, CYB5A, CYB5R1, CYFIP1, DARS1, DCLK1, DCTN2, DDB1, DDOST, DDX1, DDX39B, DDX6, DHX15, DHX9, DLST, DNAJA1, DPP3, DRG1, DSP, ECHDC1, EEF1G, EFHD2, EFTUD2, EHD4, EIF2S1, EIF3A, EIF3F, EIF3L, EIF4A1, EIF4G1, EIF4G2, EIF6, ENO1, EPB41L2, EPHX1, EPRS1, ERAP1, ERP29, ESYT1, ESYT2, EZR, F12, F2, FABP4, FAH, FARSB, FBL, FBLN2, FBLN5, FBN1, FGA, FGB, FLNA, FUS, GANAB, GAPDH, GBE1, GC, GCN1, GDI1, GFPT1, GNA11, GNB2, GOT1, GOT2, GPD1L, GSN, GSTK1, H4C1, HADH, HARS1, HBA1, HBB, HBD, HBG1, HDGF, HDLBP, HIBADH, HK1, HMGB1, HNRNPA2B1, HNRNPD, HNRNPF, HNRNPH1, HNRNPH3, HNRNPK, HNRNPL, HNRNPM, HNRNPR, HNRNPU, HNRNPUL1, HP, HPRT1, HPX, HRG, HSD17B10, HSDL2, HSP90AA1, HSP90B1, HSPA12A, HSPA4, HSPA5, HSPA8, HSPA9, HSPB6, HSPD1, HYOU1, IARS1, IDH2, IGFALS, ILF2, ILF3, ILK, IMPDH2, IPO5, IPO7, IQGAP1, ITGA1, ITGA6, ITIH1, ITIH2, ITIH4, JUP, KANK2, KHSRP, KNG1, KPNB1, KRT18, KRT19, LAMA4, LAMB1, LAP3, LARS1, LGALS3BP, LIPE, LMNA, LMNB1, LONP1, LRG1, LRPPRC, LRRC59, LTF, MAOA, MATR3, MCAM, ME1, ME2, MGLL, MSN, MYH11, MYH9, MYLK, MYO1B, MYO1C, MYOF, NAGK, NAMPT, NANS, NAP1L1, NARS1, NIBAN1, NIBAN2, NID2, NOP56, NPEPPS, NPM1, NQO1, NT5E, NUCLEOLIN, NUMA1, OGDH, ORM1, ORM2, OTUB1, P4HB, PAFAH1B3, PARP1, PARVA, PCBP1, PCYOX1, PDHB, PDIA3, PDIA4, PDXK, PECAM1, PFKL, PGLYRP2, PGM1, PGRMC2, PHB1, PHB2, PITHD1, PLEC, PLG, PON1, PPA1, PPIB, PPP2R1A, PRDX2, PRDX4, PREP, PRKACA, PRKAR1A, PRKAR2B, PRKCSH, PRKDC, PRPS2, PRXL2A, PSMA5, PSMA7, PSMC3, PSMC4, PSMC5, PSMD11, PSMD12, PSMD2, PSMD3, PSMD5, PSMD7, RAB5B, RAB6A, RAC2, RALB, RAN, RARS1, RECQL, RETSAT, RO60, RPL10, RPL12, RPL13, RPL17, RPL18A, RPL24, RPL27, RPL3, RPL4, RPL5, RPL6, RPL7A, RPL9, RPN1, RPN2, RPS12, RPS13, RPS16, RPS17, RPS18, RPS19, RPS2, RPS24, RPS3, RPS3A, RPS4X, RPS7, RPSA, RRAS, RRBP1, RSU1, RTN4, RTRAF, RUVBL1, RUVBL2, S100A10, S100A4, SAR1A, SCFD1, SDHB, SEPTIN6, SEPTIN9, SERPINA1, SERPINA3, SERPINA4, SERPINA5, SERPINA7, SERPINC1, SERPIND1, SERPINF2, SERPING1, SERPINH1, SF3B3, SFPQ, SLC25A12, SLC25A13, SLC25A24, SLC25A5, SLC4A1, SNRNP200, SNRPD3, SOD1, SORBS1, SORD, SPTA1, SPTAN1, SPTB, SPTBN1, SQOR, SRSF1, SSB, SSBP1, SSR4, STIP1, STOM, SUCLA2, SYNCRIP, TARS1, TCP1, TF, TGFB1I1, TMED10, TMEM43, TMT1A, TNC, TNPO1, TNS1, TPI1, TPM1, TPM3, TRIM28, TTLL12, TTR, TUBA1B, TUBB, TUBB4B, TUBB6, TUFM, TWF2, TXNDC5, TYMP, UBA6, UBE2N, UFL1, UGP2, UPF1, USO1, USP5, VARS1, VAT1, VCL, VDAC1, VDAC2, VDAC3, VPS4B, WDR1, XPO1, XRCC5, XRCC6, YWHAG, YWHAQ, YWHAZ
Column: mmc1.xlsx-ANOVA_462DEPs-Unnamed_1
Caption: Multimedia component 1

Paper: PMC6595893
